Gene lists read by software from the paper's tables and supplementary files (Rummagene). Names were converted to human gene symbols, whatever the organism studied; row order is not kept.

Genes (399): ABCF2, ABHD3, ABT1, ACAT1, ADAM8, AEN, AGPS, AK9, AKAP11, ALDH5A1, ALDH6A1, ALYREF, ANKRD36, ANKRD36B, ANKRD36C, APIP, APOL6, ARID4A, ARPC4, ATAD2, ATF3, ATOSA, ATP11C, ATP6V1A, ATP6V1D, BAK1, BARD1, BCAS2, BCL2L13, BLOC1S6, BNIP3L, BRCA2, BRD4, BRD8, BRIP1, BROX, BUD23, C17orf75, C2orf68, C4orf46, C9orf78, CALU, CAMSAP2, CARD6, CASP3, CASP8AP2, CBX5, CCDC117, CCDC34, CCDC82, CCNH, CDC73, CDCA7L, CDK13, CENPK, CEP135, CEP192, CEP290, CEP57L1, CEP78, CEP95, CHEK1, CHEK2, CIP2A, CISD2, CLASP2, CLDND1, CLINT1, CNOT6L, CNOT9, COA1, COIL, COMMD9, COPS4, COX17, CUX1, CWC27, CWF19L2, CYB5B, CYB5R5, DAPP1, DDX50, DENND4A, DIAPH3, DIPK2A, DKC1, DLD, DNAI7, DNAJA2, DNAJC15, DNMT3A, DPP8, DYNC1H1, DYRK2, E2F3, E2F8, EAF2, ECD, ECH1, EDEM3, EIF2AK3, EIF2S3B, EIF3I, ELMOD3, ENOX2, EPM2AIP1, EPS15, ERBIN, ERCC4, ESCO1, EXOG, FAM111B, FAM228B, FANCB, FANCD2, FANCL, FARSA, FBXO34, FBXW2, FDFT1, FOCAD, FOXN2, FOXP1, FOXRED2, G2E3, GABARAP, GABPB1, GARS1, GBP1, GCH1, GID8, GINS1, GMFB, GNPDA2, GOLGB1, GOSR1, GPATCH11, GSS, GTF2B, HACD4, HADH, HELLS, HENMT1, HLA-A, HLA-B, HLA-C, ID1, IFRD2, IFT38, INTS3, IQCB1, IRAK3, ITCH, JPT2, KIF11, KIN, KLHDC10, KPNA1, KPNA6, KRABD4, KRCC1, LARP4B, LARP7, LEMD3, LETM1, LRRC37A, LRRC37A3, LSM6, LTA4H, LTAP1, LYRM2, LYRM4, MALT1, MAP3K20, MAPRE2, MASTL, MBOAT1, MCAT, MCM2, MEA1, METAP1, METTL2A, METTL5, METTL9, MFAP3, MIER3, MLXIP, MPHOSPH10, MPHOSPH8, MRPL11, MRPL27, MRPL32, MRPL50, MRPS10, MRPS14, MRPS31, MRPS35, MRTFB, MS4A7, MTG2, MYBL2, MYH10, MYO9B, MYSM1, NAA30, NAPG, NCAPG2, NCOA6, NDUFS1, NDUFS3, NEXN, NF1, NIPBL, NKG7, NOL8, NPAT, NR4A3, NUCB2, NUP85, OBI1, ORC6, ORMDL1, OSER1, OTUB1, OXCT1, PCDH9, PDCD7, PDRG1, PDSS2, PDXDC1, PDZD11, PGPEP1, PHF19, PHF6, PHKA2, PHLPP1, PHPT1, PIGP, PIP4K2A, PLGRKT, PNKD, PNO1, POLR1F, POLR2H, PPID, PPIE, PPIG, PRKCE, PRPF39, PSMC2, PSMC5, PSMD11, PSPC1, PTBP3, PTEN, PUM3, PXK, QRICH1, R3HDM1, RABGAP1, RABIF, RAC2, RAD51AP1, RAD51C, RANGAP1, RBM22, RBM48, RBPJ, RDX, REV3L, RFC2, RFX2, RHOH, RIOK1, RNF5, RNMT, RPL35, RPL37, RPL39, RPLP0, RPLP2, RPS15A, RPS2, RPS29, RRN3, RTKN2, S100A6, SAAL1, SAMHD1, SAMM50, SBNO1, SCP2, SDHB, SEC23IP, SEC31A, SELENOI, SERINC3, SERPINB9, SFXN1, SGK1, SH3GLB1, SHCBP1, SIPA1L2, SKA3, SKIC3, SLC15A4, SLC16A10, SLC25A15, SLC38A9, SLC39A11, SLC39A6, SLC39A9, SLC4A7, SLF1, SMAP2, SMC2, SMC4, SMN1, SNAP23, SNRPB, SPC24, SPC25, SPEN, SPOP, SRP54, SRP68, SRPRB, SSU72, STIL, STK17B, STK39, STRBP, STT3A, SUCO, SUGT1, SWAP70, SYT1, TAF8, TANK, TBC1D22A, TBC1D4, TCERG1, TCF25, TCOF1, TDP1, TEFM, TET3, TEX30, TFG, TICRR, TIMM8A, TMED4, TMEM209, TMEM256, TMEM87A, TMSB10, TNRC6A, TPGS2, TPT1, TRAPPC2, TRIAP1, TRIM16, TRIM26, TRIM35, TRIM56, TRIM59, TRMT11, TRMT1L, TSNAX, TTF2, TYW3, U2SURP, UBR2, UBR5, UCHL5, UQCC1, UQCRC1, UROD, USP15, USP53, VAV2, VPS13C, VPS45, VRK2, WDHD1, WDR36, WDR43, WWTR1, XAF1, XPA, XRN2, XTBD1, ZC3H13, ZHX1, ZNF529, ZNF775, ZNF875, ZRANB2, ZWILCH
Column: mmc2.xlsx-S4-Unnamed_1
Caption: consistently from single non-LRC as revealed by clustering differently expressed genes (Figures 5B and **Table S4**)  Table S4. List of the 500 Most Differentially Expressed Genes between LRC and Non-LRC in Single-Cell RNA-Seq of ALL-265, Related to Figure 5

Genes (397): A4GALT, ABCF2, ABHD3, ABT1, ACAT1, ADAM8, AEN, AGO2, AGPS, AK9, AKAP11, ALDH5A1, ALDH6A1, ALYREF, ANKRD36, ANKRD36B, ANKRD36C, APIP, APOL6, ARID4A, ARPC4, ATAD2, ATF3, ATOSA, ATP11C, ATP6V1A, ATP6V1D, BAK1, BARD1, BCAS2, BCL2L13, BLOC1S6, BNIP3L, BRCA2, BRD4, BRD8, BRIP1, BROX, BUD23, C17orf75, C2orf68, C4orf46, C9orf78, CALU, CAMSAP2, CARD6, CASP3, CASP8AP2, CBX5, CCDC117, CCDC34, CCDC82, CCNH, CDC73, CDCA7L, CDK13, CENPK, CEP135, CEP192, CEP290, CEP57L1, CEP78, CEP95, CHEK1, CHEK2, CIP2A, CISD2, CLASP2, CLDND1, CLINT1, CNOT6L, CNOT9, COA1, COIL, COMMD9, COPS4, COX17, CUX1, CWC27, CWF19L2, CYB5B, CYB5R5, DAPP1, DDX50, DENND4A, DHFR, DIAPH3, DIPK2A, DKC1, DLD, DNAI7, DNAJA2, DNAJC15, DNMT3A, DPP8, DYNC1H1, DYRK2, E2F3, E2F8, EAF2, ECD, ECH1, EDEM3, EIF2AK3, EIF3I, ELMOD3, ENOX2, EPM2AIP1, EPS15, ERBIN, ERCC4, ESCO1, EXOG, FAM111B, FAM228B, FANCB, FANCD2, FANCL, FARSA, FBXO34, FBXW2, FDFT1, FOCAD, FOXN2, FOXP1, FOXRED2, G2E3, GABARAP, GABPB1, GBP1, GCH1, GID8, GINS1, GMFB, GNPDA2, GOLGB1, GOSR1, GPATCH11, GSS, GTF2B, HACD4, HADH, HELLS, HENMT1, HLA-A, HLA-B, HLA-C, IFRD2, IFT38, INTS3, IQCB1, IRAK3, ITCH, KIF11, KIN, KLHDC10, KPNA1, KPNA6, KRABD4, KRCC1, LARP4B, LARP7, LEMD3, LETM1, LRRC37A, LRRC37A3, LSM6, LTA4H, LTAP1, LYRM2, LYRM4, MALT1, MAPRE2, MASTL, MBOAT1, MCAT, MCM2, MEA1, METAP1, METTL2A, METTL5, METTL9, MFAP3, MIER3, MLXIP, MPHOSPH10, MPHOSPH8, MRPL11, MRPL27, MRPL32, MRPL50, MRPS10, MRPS14, MRPS31, MRPS35, MRTFB, MS4A7, MTG2, MYBL2, MYH10, MYO9B, MYSM1, NAA30, NAPG, NCAPG2, NCOA6, NDUFS1, NDUFS3, NEXN, NF1, NIPBL, NKG7, NOL8, NPAT, NR4A3, NUCB2, NUP85, OBI1, ORC6, ORMDL1, OSER1, OTUB1, OXCT1, PCDH9, PDCD7, PDRG1, PDSS2, PDXDC1, PDZD11, PGPEP1, PHF19, PHF6, PHKA2, PHLPP1, PHPT1, PIGP, PIP4K2A, PLGRKT, PNKD, PNO1, POLR1F, POLR2H, PPID, PPIE, PPIG, PRKCE, PRPF39, PSMC2, PSMC5, PSMD11, PSPC1, PTBP3, PTEN, PUM3, PXK, QRICH1, R3HDM1, RABGAP1, RABIF, RAC2, RAD51AP1, RAD51C, RANGAP1, RBM22, RBM48, RBPJ, RDX, REV3L, RFC2, RFX2, RHOH, RIOK1, RNF5, RNMT, RPL35, RPL37, RPL39, RPLP0, RPLP2, RPS15A, RPS2, RPS29, RRN3, RTKN2, S100A6, SAAL1, SAMHD1, SAMM50, SBNO1, SCP2, SDHB, SEC23IP, SEC31A, SELENOI, SERINC3, SERPINB9, SFXN1, SGK1, SH3GLB1, SHCBP1, SIPA1L2, SKA3, SKIC3, SLC15A4, SLC16A10, SLC25A15, SLC38A9, SLC39A11, SLC39A6, SLC39A9, SLC4A7, SLF1, SMAP2, SMC2, SMC4, SMN1, SNAP23, SNRPB, SPC24, SPC25, SPEN, SPOP, SRP54, SRP68, SRPRB, SSU72, STIL, STK17B, STK39, STRBP, STT3A, SUCO, SUGT1, SWAP70, SYT1, TAF8, TANK, TBC1D22A, TBC1D4, TCERG1, TCF25, TCOF1, TDP1, TEFM, TET3, TEX30, TFG, TICRR, TIMM8A, TMED4, TMEM209, TMEM256, TMEM87A, TMSB10, TNRC6A, TPGS2, TPT1, TRAPPC2, TRIAP1, TRIM16, TRIM26, TRIM35, TRIM56, TRIM59, TRMT11, TRMT1L, TSNAX, TTF2, TYW3, U2SURP, UBR2, UBR5, UCHL5, UQCC1, UQCRC1, UROD, USP15, USP53, VAV2, VPS13C, VPS45, VRK2, WDHD1, WDR36, WDR43, WWTR1, XAF1, XPA, XRN2, XTBD1, ZC3H13, ZHX1, ZNF529, ZNF775, ZNF875, ZRANB2, ZWILCH
Column: mmc2.xlsx-S4-Unnamed_2

Genes (188): ADA, ADAM8, APBB1, APBB2, ARHGAP18, ARRDC3, BIRC5, BMERB1, C12orf75, C4orf46, CALHM2, CARD19, CBX2, CCDC107, CD163, CD1C, CD53, CDC42EP3, CDC45, CDCA4, CDCA5, CDCA7, CDK2, CDT1, CEBPB, CENPH, CENPM, CHAF1A, CHAF1B, COMMD5, CPM, CPXM1, CSGALNACT1, CTPS1, CTSB, CTTNBP2NL, CYTH4, CYTL1, DBN1, DEPTOR, DHFR, DNMT1, DNTT, DUSP5, DUT, E2F1, EIF3F, ENDOD1, ERG, ETV5, F2RL3, F3, FEN1, FGD2, FHIT, FHOD1, FKBP5, GAMT, GBP2, GLIPR2, GPR183, GSDME, GSN, H1-2, HBA1, HBA2, HBB, HCST, HERPUD1, HMGA1, HMGB1, HMGN2, HMOX1, HNRNPA1, HPS4, HVCN1, ID1, IDH2, IFNGR1, IGLL1, IL10, IL10RA, IL1R2, IQSEC1, ITGB2, ITM2C, ITPKB, JDP2, KCNK12, KIF11, KLF4, LDHB, LGALS3, LGALS9, LIG1, LILRA1, LSP1, MACROD2, MACROH2A1, MAD2L1, MCM2, MCM3, MCM4, MCM5, MCM6, MCM7, MDK, MEF2A, MME, MND1, MPEG1, MS4A1, MSH6, MVP, MXD4, MYB, MYL6B, MYRIP, MZT2A, NASP, NCOA7, NEDD9, NIBAN3, NOTCH2, NPTN, NREP, NT5E, NUCB2, OGFRL1, P2RX5, PCLAF, PCNA, PCTP, PFKP, PKMYT1, PLEKHG4B, POLE, PSTPIP1, RAB20, RHBDF2, RIN3, RNASE6, RRM1, S100A11, S100A6, SCMH1, SCN1B, SEL1L3, SELENOM, SERINC1, SGK1, SIGLEC15, SIK1, SIRPA, SLA, SLCO4A1, SMAP2, SMARCA2, SMARCA4, SMIM24, SNX8, SORT1, SOX4, SPAAR, SPRY1, SPTBN1, SSH1, SSRP1, STMN1, TACC1, TFEB, TK1, TKT, TMEM100, TMEM263, TNFRSF18, TRH, TRMT5, TTN, TUBA1A, TUBA1B, TYMS, TYROBP, UNC50, UPP1, VOPP1, ZNF331, ZWINT
Column: mmc5.xlsx-S8-Unnamed_1
Caption: onset of treatment. Expression profiles differed significantly between diagnosis and MRD (Figure 7E and **Table S8**)  Table S8. List of the Most Significantly Differentially Expressed Genes between Primary Samples from Five Primary ALL Diagnosis and Three MRD Samples after 33 Days of Treatment, Related to Figure 7

Genes (187): ADA, ADAM8, APBB1, APBB2, ARHGAP18, ARRDC3, BIRC5, BMERB1, C12orf75, C4orf46, CALHM2, CARD19, CBX2, CCDC107, CD163, CD1C, CD53, CDC42EP3, CDC45, CDCA4, CDCA5, CDCA7, CDK2, CDT1, CEBPB, CENPH, CENPM, CHAF1A, CHAF1B, COMMD5, CPM, CPXM1, CSGALNACT1, CTPS1, CTSB, CTTNBP2NL, CYTH4, CYTL1, DBN1, DEPTOR, DHFR, DNMT1, DNTT, DUSP5, DUT, E2F1, EIF3F, ENDOD1, ERG, ETV5, F2RL3, F3, FEN1, FGD2, FHIT, FHOD1, FKBP5, GAMT, GBP2, GLIPR2, GPR183, GSDME, GSN, H1-2, HBA1, HBA2, HBB, HCST, HERPUD1, HMGA1, HMGB1, HMGN2, HMOX1, HNRNPA1, HPS4, HVCN1, IDH2, IFNGR1, IGLL1, IL10, IL10RA, IL1R2, IQSEC1, ITGB2, ITM2C, ITPKB, JDP2, KCNK12, KIF11, KLF4, LDHB, LGALS3, LGALS9, LIG1, LILRA1, LSP1, MACROD2, MACROH2A1, MAD2L1, MCM2, MCM3, MCM4, MCM5, MCM6, MCM7, MDK, MEF2A, MME, MND1, MPEG1, MS4A1, MSH6, MVP, MXD4, MYB, MYL6B, MYRIP, MZT2A, NASP, NCOA7, NEDD9, NIBAN3, NOTCH2, NPTN, NREP, NT5E, NUCB2, OGFRL1, P2RX5, PCLAF, PCNA, PCTP, PFKP, PKMYT1, PLEKHG4B, POLE, PSTPIP1, RAB20, RHBDF2, RIN3, RNASE6, RRM1, S100A11, S100A6, SCMH1, SCN1B, SEL1L3, SELENOM, SERINC1, SGK1, SIGLEC15, SIK1, SIRPA, SLA, SLCO4A1, SMAP2, SMARCA2, SMARCA4, SMIM24, SNX8, SORT1, SOX4, SPAAR, SPRY1, SPTBN1, SSH1, SSRP1, STMN1, TACC1, TFEB, TK1, TKT, TMEM100, TMEM263, TNFRSF18, TRH, TRMT5, TTN, TUBA1A, TUBA1B, TYMS, TYROBP, UNC50, UPP1, VOPP1, ZNF331, ZWINT
Column: mmc5.xlsx-S8-Unnamed_2

Genes (213): ABHD4, ADA2, ADAM19, ADAM8, ADGRE2, ADGRE5, ANKRD28, ANTXR1, ANTXR2, ARHGEF3, ARID5B, ARL4C, ARMCX4, ATF3, B3GNT5, BHLHE40, BRD10, BTG1, C16orf54, CA5B, CAP2, CAPG, CAPN2, CARD19, CBR3, CCDC191, CCDC9B, CD1C, CD37, CD44, CD70, CD86, CD9, CDC42EP3, CDKN2D, CEP112, CLEC4E, CLMN, CMTM2, CRMP1, CSRNP2, CST7, CTSH, CXCR4, CYTL1, DDIT4L, DEPP1, DHRS7, DNAAF9, DNASE2, DPEP1, DUSP1, DUSP26, EFNA1, EMP1, EMP3, F11R, FAM3C, FBXO25, FCGRT, FCMR, FERMT2, FLT3, FOLR2, FOS, FOSB, FOSL2, GADD45B, GBP2, GCHFR, GCSAM, GDPD1, GIMAP4, GLDC, GPR183, GSN, H1-0, H1-2, H2AC6, H2BC12, H2BC21, H4C8, HCST, HGSNAT, HIP1, HLA-E, HLA-G, HRK, HSBP1L1, HSD11B1, HSH2D, HSPB1, HVCN1, ICAM3, ID1, ID2, IFITM3, IGFBP7, IGLL1, IL1B, IL24, IL3RA, IPCEF1, IRAG2, IRAK2, ITGA6, ITGAM, ITGB2, JAML, KCTD7, KLF3, KLF4, KLF6, KLHL24, LGALS1, LGALS3BP, LGR6, LITAF, LPAR6, LSP1, LYST, MACROD2, MS4A6A, MS4A7, MTUS2, MX1, MYLIP, MYO1F, MYRIP, N4BP2L1, NCF1, NEDD9, NEGR1, NEIL1, NFE2, NOTCH2, NR4A1, NRXN3, NT5E, OAS1, OSBPL10, P4HA2, PAN3, PCDH9, PCNX2, PDGFA, PIK3IP1, PLAUR, PLEKHG1, PLP2, PLXNB1, PLXNC1, PLXND1, PPP1R15A, PSAT1, PTGER4, RAB29, RAB37, RAP1GAP2, RASAL2, RASSF4, RGL1, RGS16, RHOB, RHOC, RIN2, RNASET2, RYBP, RYK, S100A10, S100A6, SAMHD1, SDK2, SELENOM, SERPINE1, SERPING1, SETBP1, SFXN3, SH3BP2, SMAD3, SMAGP, SPNS3, SPRY1, SPTA1, STING1, SULF2, SYNE2, TERF2, TGFBR2, THEMIS2, TIMP1, TLR1, TMCO4, TMT1A, TNFAIP2, TNFRSF10D, TNFSF4, TOX2, TP53INP1, TP53INP2, TPST1, TSC22D3, UBXN11, WWC3, XAF1, YPEL2, ZBTB20, ZBTB4, ZCCHC7, ZFP36, ZMAT3, ZNF441, ZNF555
Column: mmc3.xlsx-S5-Unnamed_1
Caption: single-cell and bulk data of all six sample pairs to identify differently expressed genes (**Table S5**)  Table S5. Integrated LRC Signature, Related to Figure 5

Genes (212): ABHD4, ADA2, ADAM19, ADAM8, ADGRE2, ANKRD28, ANTXR1, ANTXR2, ARHGEF3, ARID5B, ARL4C, ARMCX4, ATF3, B3GNT5, BHLHE40, BRD10, BTG1, C16orf54, CA5B, CAP2, CAPG, CAPN2, CARD19, CBR3, CCDC191, CCDC9B, CD1C, CD37, CD44, CD70, CD86, CD9, CDC42EP3, CDKN2D, CEP112, CLEC4E, CLMN, CMTM2, CRMP1, CSRNP2, CST7, CTSH, CXCR4, CYTL1, DDIT4L, DEPP1, DHRS7, DNAAF9, DNASE2, DPEP1, DUSP1, DUSP26, EFNA1, EMP1, EMP3, F11R, FAM3C, FBXO25, FCGRT, FCMR, FERMT2, FLT3, FOLR2, FOS, FOSB, FOSL2, GADD45B, GBP2, GCHFR, GCSAM, GDPD1, GIMAP4, GLDC, GPR183, GSN, H1-0, H1-2, H2AC19, H2AC6, H2BC12, H2BC21, H4C8, HCST, HGSNAT, HIP1, HLA-E, HLA-G, HRK, HSBP1L1, HSD11B1, HSH2D, HSPB1, HVCN1, ICAM3, ID2, IFITM3, IGFBP7, IGLL1, IL1B, IL24, IL3RA, IPCEF1, IRAG2, IRAK2, ITGA6, ITGAM, ITGB2, JAML, KCTD7, KLF3, KLF4, KLF6, KLHL24, LGALS1, LGALS3BP, LGR6, LITAF, LPAR6, LSP1, LYST, MACROD2, MS4A6A, MS4A7, MTUS2, MX1, MYLIP, MYO1F, MYRIP, N4BP2L1, NCF1, NEDD9, NEGR1, NEIL1, NFE2, NOTCH2, NR4A1, NRXN3, NT5E, OAS1, OSBPL10, P4HA2, PAN3, PCDH9, PCNX2, PDGFA, PIK3IP1, PLAUR, PLEKHG1, PLP2, PLXNB1, PLXNC1, PLXND1, PPP1R15A, PSAT1, PTGER4, RAB29, RAB37, RAP1GAP2, RASAL2, RASSF4, RGL1, RGS16, RHOB, RHOC, RIN2, RNASET2, RYBP, RYK, S100A10, S100A6, SAMHD1, SDK2, SELENOM, SERPINE1, SERPING1, SETBP1, SFXN3, SH3BP2, SMAD3, SMAGP, SPNS3, SPRY1, SPTA1, STING1, SULF2, SYNE2, TERF2, TGFBR2, THEMIS2, TIMP1, TLR1, TMCO4, TMT1A, TNFAIP2, TNFRSF10D, TNFSF4, TOX2, TP53INP1, TP53INP2, TPST1, TSC22D3, UBXN11, WWC3, XAF1, YPEL2, ZBTB20, ZBTB4, ZCCHC7, ZFP36, ZMAT3, ZNF441, ZNF555
Column: mmc3.xlsx-S5-Unnamed_2
Caption: single-cell and bulk data of all six sample pairs to identify differently expressed genes (**Table S5**)  Table S5. Integrated LRC Signature, Related to Figure 5

Paper: PMC5156313
